Paper: PMC10796338
Gene lists read by software from the paper's tables and supplementary files (Rummagene). Names were converted to human gene symbols, whatever the organism studied; row order is not kept.

Column: 41598_2024_51918_MOESM5_ESM.csv--Gene_Symbol
Genes (887): A1BG ABCB1 ABT1 ACADVL ACD ACE ACO1 ACTA1 ACTA2 ACTR3 ACVR1 ACVRL1 AFMID AGPAT2 AIF1 AIFM1 AKAP8 AKT1 ALB ALMS1 ALPP ANKHD1-EIF4EBP3 ANKLE2 ANKRD12 ANLN ANXA2 ANXA5 AP3S1 APAF1 APC APEX1 APOBEC3B APP AQP4 ARF6 ARG1 ARHGAP22 ARHGAP29 ARHGAP31 ARHGEF18 ARL2 ATF2 ATG3 ATG5 ATM ATR ATXN1 AURKA AURKB AURKC BAD BAG3 BANF1 BAP1 BARD1 BASP1 BAX BCL2 BCL2L1 BCL2L11 BCOR BDNF BEND3 BFSP1 BID BIN1 BIRC2 BIRC3 BIRC5 BIRC7 BLM BMAL1 BMP4 BNIP3 BOD1L1 BOLL BORCS6 BRAT1 BRCA1 BRCA2 BRD4 BTRC BUB1B C2CD3 C3 C9orf72 CABIN1 CALCA CAMSAP1 CAMSAP2 CASP1 CASP2 CASP3 CASP6 CASP7 CASP8 CASP9 CAST CAT CBR1 CBX5 CCAR2 CCDC102A CCDC14 CCK CCN1 CCN4 CCNA1 CCNA2 CCNB1 CCND1 CCND3 CCNE1 CCNF CCNG1 CCP110 CD9 CDC20 CDC25A CDC25B CDC25C CDC27 CDC45 CDC5L CDC7 CDCA8 CDK1 CDK11A CDK11B CDK19 CDK2 CDK20 CDK4 CDK5 CDK7 CDKN1A CDKN1B CDKN2A CDKN2AIP CDKN2B CDKN3 CELF2 CENPA CENPE CENPH CENPI CENPK CEP131 CEP152 CEP170 CEP170B CEP192 CEP350 CEP85 CETN1 CFI CFTR CGAS CHEK1 CHEK2 CHKA CHML CHRD CIZ1 CKAP2L CKAP5 CKB CLASP1 CLASP2 CLIP1 CLTA CLTC CNBP CNOT7 CNTROB COL1A1 COL1A2 COL3A1 COL4A2 COL5A1 COL6A1 COL6A2 COMMD4 COMT COPB2 CPAP CPSF6 CRIM1 CRYAB CSNK2A1 CST3 CSTPP1 CTC1 CTCF CTNND1 CTSB CTSD CTSK CTSL CUL1 CXCL12 CXCL8 CXCR4 CYCS CYP17A1 CYP1A1 CYP4V2 DCAF7 DCD DCK DCLRE1A DCTN1 DCX DDX5 DEFA5 DENND5A DES DIABLO DIAPH3 DICER1 DLG5 DMC1 DMD DNASE1 DNM1 DNMT1 DNMT3L DOCK8 DRD2 DSG1 DSP DTL DUSP19 DYNC1H1 DZANK1 EDC3 EDN1 EEF1A1 EEPD1 EFL1 EGFR EIF4E ELAVL1 ELN EMD EML1 EML2 ENDOG ENG ENO2 ENPP1 EPAS1 EPHX1 EPO EPOR ERBB2 ERCC1 ERCC2 ERCC6L ERFE ESR1 ESR2 EVI5 EXO1 EYA1 EYA2 F10 F2 F3 F8 FAM193A FANCD2 FAS FASLG FAU FBN1 FBN2 FBXO11 FBXO31 FBXO4 FBXO46 FBXO5 FBXW11 FBXW5 FES FGA FGB FGFR1 FGG FHL1 FHL2 FHL3 FILIP1L FKBP4 FLNA FLT1 FOXL2 FOXM1 FST FUS FZR1 GADD45A GATA1 GATA4 GATAD2B GDF2 GDNF GEN1 GFAP GIGYF1 GIGYF2 GJA1 GLIPR1 GMNN GNAS GRIN3A GRN GSK3B GSR GSTM1 GSTP1 GSTT1 GTSE1 GUSB H1-1 H1-2 H2AC11 H2AC13 H2AC15 H2AC16 H2AC17 H2AX HASPIN HAUS6 HBB HDAC1 HDAC2 HDAC6 HDAC9 HIF1A HK2 HLA-A HLA-B HLA-DRB1 HLCS HMGA1 HMGA2 HMOX1 HNF1B HOOK2 HRNR HSF1 HSP90AA1 HSP90AB1 HSPA1A HSPA4 HSPA5 HSPA8 HSPA9 HSPB1 HUWE1 ID3 IDH1 IDO1 IFI27 IFNG IGF1 IGF1R IGFBP7 IKBKG IL10 IL1B IL2 IL6 INCENP INF2 INS INSR IQGAP1 IREB2 IRF2BP1 IRF2BP2 IRS2 ISG15 JAK2 JMJD1C KAT8 KATNB1 KCNA2 KCNH2 KCNH5 KCNJ6 KDM5A KDR KIAA0753 KIF11 KIF13A KIF13B KIF14 KIF15 KIF18B KIF20A KIF21A KIF21B KIF2C KIF3B KIF6 KLF14 KLF5 KMT2A KMT2D KNL1 KRABD3 KRAS LDHA LDLR LEP LGALS1 LIMK1 LIN9 LMNB1 LMO1 LMO2 LMO3 LRP1 LRP5 LTA LUC7L2 LZTS2 MACROH2A1 MAD1L1 MAD2L1 MAD2L1BP MAEA MAP1A MAP2 MAP4 MAP7D3 MAPK1 MAPK10 MAPK14 MAPK3 MAPK8 MAPKAPK2 MAPRE1 MAPRE2 MAPRE3 MAPT MASTL MB MBD1 MBD2 MBD3 MCL1 MCM10 MCM3AP MCTS1 MDM2 MECOM MED23 MEF2D MEIS1 MEIS2 MEN1 MET MGA MIF MIIP MKI67 MLH1 MMP9 MOS MRPL58 MSI1 MT-ND1 MT1E MT2A MTHFR MTOR MYB MYC MYCN MYH11 MYT1 NAIP NAV1 NBR1 NCAPD3 NCKAP5L NCOA3 NCOR1 NCOR2 NDC80 NDE1 NDUFB10 NEK2 NEK6 NEK7 NEK9 NF2 NFE2L2 NFKB1 NFKBIA NFRKB NGFR NHEJ1 NIN NIPBL NNT NOG NOS2 NOTCH1 NOTCH2 NOXA1 NPHP4 NPY NPY4R NQO1 NRIP1 NSMCE4A NUCLEOLIN NUDC NUDCD1 NUMA1 NUP54 NUP88 NUP98 NUTM1 OFD1 ORAI3 ORC2 OXT PAFAH1B1 PAK1 PALLD PARG PARP1 PBK PBX1 PCCB PCM1 PCNT PDGFB PGF PHB1 PHLDB2 PIBF1 PIK3C2A PIK3CA PIK3R1 PIN1 PINX1 PKD1 PKD2 PKMYT1 PLA2G4A PLA2G7 PLAT PLK1 PLK2 PLK3 PLK4 POLG POLR2A POMC POSTN POT1 POU5F1 PPARG PPIF PPM1D PPP1CA PPP1R10 PPP1R13L PPP1R9B PPP2CA PPP2R3A PRDM5 PRDX1 PRDX3 PRDX5 PRKAB1 PRKCA PRKCQ PRKD2 PRKDC PRKN PRMT5 PRR12 PSAT1 PSIP1 PSMA2 PSMA3 PSMA5 PSMA6 PSMA7 PSMA8 PSMB1 PSMB10 PSMB11 PSMB2 PSMB3 PSMB4 PSMB5 PSMB6 PSMB7 PSMB8 PSMB9 PSMC1 PSMC2 PSMC3 PSMC4 PSMC5 PSMC6 PSMD1 PSMD10 PSMD11 PSMD12 PSMD13 PSMD14 PSMD2 PSMD3 PSMD4 PSMD5 PSMD6 PSMD7 PSMD8 PSMD9 PSME1 PSME2 PSME3 PSME4 PSMF1 PSPC1 PTEN PTGS2 PTK2 PTK7 PTPA PTTG1 RAB10 RAB6A RAC1 RAD17 RAD51 RAD51D RAD52 RAN RANBP2 RARB RASA1 RASAL2 RAVER1 RB1 RBBP6 RBM10 RBM27 RBM3 RBMX RCC1 REC8 RECQL RELA RELN REXO2 REXO4 RFX5 RHOBTB1 RNASEL RNF169 RNF2 ROCK1 ROCK2 RP1 RPA1 RPA2 RPA3 RPGRIP1L RPL18 RPL28 RPL29 RPL36AL RPL4 RPL6 RPL7 RPRD2 RPS27A RPS28 RPS29 RPS8 RTEL1 RXRA S100B SAE1 SALL4 SART1 SBSN SCAF8 SCN9A SCYL2 SEC16A SEC23IP SEC24B SELE SEPTIN2 SEPTIN6 SEPTIN7 SERPINC1 SERPINE1 SETD2 SETMAR SF3B1 SF3B3 SF3B4 SFN SFRP4 SGO1 SHH SIPA1 SIPA1L1 SIPA1L3 SIRT2 SKP1 SLAIN2 SLC16A1 SLC17A5 SLC6A3 SLX4 SMAD4 SMC5 SMC6 SMG7 SMN1 SMTN SNCA SNW1 SOD1 SOX17 SP1 SPATA2 SPEN SPHK1 SPICE1 SPOP SPRY3 SQSTM1 SRC SST STAG1 STAG2 STAG3 STAU1 STIL STING1 STMN1 STMN2 STMN3 STN1 STOM STRAP SUB1 SUCO SUGT1 SUMO1 SUMO2 SUMO3 SUPT5H SVIL SYCE2 SYK SYNM SYP TACC3 TANK TAOK1 TAOK2 TARDBP TBC1D2 TBC1D2B TBCB TBCD TBP TBX2 TBX20 TBX5 TCF12 TERF1 TERF2 TERF2IP TG TGFB1 TGFBR1 TGFBR2 TGIF1 TGM3 THBD THBS1 TICRR TIMELESS TINF2 TIPIN TJP1 TMPO TNF TNFSF10 TNRC6A TNRC6B TOP1 TOP2A TOPBP1 TP53 TP53BP1 TP73 TPR TPX2 TRADD TRAK1 TRIM24 TRIM33 TRIM37 TRIM39 TRIO TRIP6 TSPAN32 TTK TTLL5 TUBA1A TUBA1B TUBB TUBB2A TUBB3 TUBB8 TUBG1 TXN TXNIP U2SURP UBA2 UBA52 UBB UBC UBE2C UBE2D1 UBE2I UBE2M UBE2O UBE3C UBL5 UBN1 UBR5 UNC45A UNC5B USP15 USP33 USP7 UTP14A VCAM1 VCPIP1 VDAC2 VEGFA VHL VIM VRK1 VWF WAPL WDR1 WEE1 WNK1 XAB2 XAF1 XIAP XRCC2 XRCC3 XRN1 YEATS2 YWHAB YWHAE YWHAZ ZC3H11A ZEB2 ZFPM1 ZNF217 ZNF281 ZNF318 ZNF592 ZNF69 ZNF746 ZNF776
